Paper: PMC3517136
Source: Rummagene, which extracts columns of genes from supplementary tables. Genes are given as human symbols even where the study used another organism, and not in the table's order.

Column: v1.xml-Table_1-Symbolc
Genes (16): ACTG1, ACTG2, AKAP3, AKAP4, ALDOA, ATP5PO, DDT, ENO1, HSPA2, HSPA5, HSPA9, NDUFV2, PDHB, SPESP1, SUCLA2, TPI1
